Gene lists read by software from the paper's tables and supplementary files (Rummagene). Names were converted to human gene symbols, whatever the organism studied; row order is not kept.

Genes (760): CSF1, PLA1A, TLR9, FGF18, FBP1, PRKACB, VCAN, REN, TGFBR1, PIK3R5, STC1, FGF13, LIF, CXCR3, FOXP3, GZMB, VEGFA, PRKCA, UBE2C, PDK1, CXCR4, CCR4, IL1A, CGAS, CTSS, BAMBI, MS4A6A, APH1B, DKK1, APLNR, PARP12, F2RL1, EDN1, TNFRSF14, BID, COL5A1, GLI1, HLA-DRA, ID4, BATF3, OASL, LY9, PARP4, VCAM1, TBP, GPC4, THBD, TNFSF4, PDZK1IP1, POLR2A, MICA, TSLP, ICAM1, TCL1A, GBP1, TYMP, CDKN2B, SYK, DUSP5, MFGE8, ICOS, THBS1, E2F3, RBL2, MELK, SPRY4, AQP9, WNT4, PIK3CA, FAM124B, OLFML2B, KIR2DL3, CD79A, CDC20, CD58, MTOR, APC, HLA-DPB1, PTGS2, KIR3DL2, BTLA, HCK, AXIN1, VEGFC, IL2RA, HDC, ICAM3, CCL22, IL11RA, HLA-C, TLR1, RASGRF1, FPR3, OAS3, GZMM, HDAC11, CDH11, PSMB5, ALDOA, NGFR, BAD, THY1, GBP2, CXCL5, IL1B, KLRD1, FCRL2, TRAT1, PTCD2, PTGER4, IFITM2, CD163, RRM2, TREM1, TLR4, GPR160, GZMH, SLC2A1, IFNG, DTX4, ROBO4, VSIR, NFIL3, PDGFB, ANGPT1, OTOA, LOXL2, LAIR1, HK2, SDHA, ENTPD1, PUM1, CSF2, SBNO2, BRCA1, HDAC5, WNT5B, CD86, MXI1, NEIL1, TNFRSF17, ANLN, MAP3K5, CXCL14, KIT, CD69, SPIB, FLNB, CXCL12, KIR3DL1, ANGPT2, TPI1, CCL19, SOX2, RPL23, ABCF1, MSH2, CD5, TNFRSF10B, STING1, NCR1, TGFB3, PSMB8, TNFSF18, IER3, CSF3R, C7, GIMAP4, VTCN1, COL4A5, SFRP1, MAGEA1, TGFB2, IL33, PPARGC1B, EGR1, TREM2, CD48, DPP4, IL12RB2, POLD1, KAT2B, IL16, CD80, CSF1R, CCL21, TNFSF13, SLC16A1, LILRA3, PDCD1, BBC3, ITGB3, BBS1, WNT3A, GLS, TNKS, SOX10, RNLS, KRAS, ADAM12, CD96, SRP54, PTEN, CDH1, HK1, CD4, RAD51, SIGLEC1, STK11IP, ARG2, CCNA1, MS4A2, CDKN1C, SIRPB2, CD7, P4HA1, LTB, TNFSF13B, NOTCH1, INHBA, CEACAM3, NKG7, ERCC3, SIGLEC5, PECAM1, CNTFR, TFRC, MMP9, HLA-DPA1, TNFRSF10D, IL22RA1, HLA-B, KDR, OLR1, NLRP3, DNAJC14, CXCL8, PRKX, CCL20, CXCL11, IRF8, HLA-DQA1, DUSP1, FOSL1, SAMD9, MET, PROM1, SMAP1, IL11, FGF9, IL4, IFI16, HLA-DQA2, ISG15, DNMT1, IL17A, EPM2AIP1, CD6, HES1, TCF3, CCNB1, PLOD2, ITGA4, BRIP1, LAG3, CMKLR1, MLANA, CD274, CDK2, ERBB2, SPP1, COL11A1, DTX3L, PIK3CG, ITGAX, CCL7, CCR5, BMP2, IRF5, DAB2, CD27, TNFRSF8, TNFRSF1A, BRD3, TICAM1, PSMB10, ELOB, GZMA, GBP4, ZC3H12A, HLA-DOB, AKT1, CD70, RUNX3, NCAM1, CD8A, LY96, WNT10A, TNFRSF11A, WNT5A, MAPK10, TNFAIP3, ITGAL, CRABP2, MS4A4A, TBX21, IFNAR1, LYZ, LILRB2, IL15, PTPRC, IFI27, CD8B, SHC2, NLRC5, ARNT2, SMAD5, CXCR6, TLK2, IFIT2, NRAS, PRF1, ACVR1C, IRF7, DUSP2, TNFRSF10C, IL7R, FAP, NRDE2, PDGFA, APOE, IFNA1, PDGFRB, TLR3, WNT2B, CASP3, RELN, CD14, RAD51C, MICB, ADGRE1, PPARG, MAGEC1, NT5E, CXCL1, SOCS1, TLR8, FAS, SNCA, FADD, NECTIN2, HLA-DQB1, CCL5, H2AX, PRLR, HDAC3, ITGA6, CD44, GPSM3, JAG2, JAK2, FLT1, CHUK, HMGB1, PF4, ITPK1, TNFAIP6, IKBKB, HLA-DRB5, STAT2, PIAS4, CASP8, P2RY13, IGF2R, CXCL16, OAS1, WNT2, HDAC4, SLAMF7, CCL2, NOTCH2, JAK3, CTAG1B, NFKB1, GMIP, DLL4, RELB, IFI35, ICOSLG, MRPL19, TLR7, PMS2, HERC6, ZAP70, TNFRSF9, CYBB, HLA-DMA, CD244, TWIST2, COL6A3, GNG4, CLEC7A, IFITM1, CES3, LDHA, CCNO, CD276, CDK6, S100A9, KLRB1, RSAD2, TWIST1, ITGA1, ITGAM, JAK1, HLA-DRB1, NECTIN1, MFNG, CTSW, PSMC4, ITGB2, LRRC32, DLL1, IFIT1, TDO2, LGALS9, CD74, COL17A1, PLA2G2A, IRF4, FASLG, MMRN2, SF3A1, FGFR1, CCNE1, TNFRSF4, CD47, IL18, CCL8, SLC11A1, SOX11, HEY1, SLC7A5, TNFSF10, IRF2, LAMC2, P4HA2, BRD4, FANCA, CEP55, RICTOR, CXCL10, MAP3K7, BIRC5, CD300A, IFIH1, MKI67, HLA-DMB, MSH6, CX3CL1, C2, TNFSF12, A2M, CD40LG, CCL18, ARG1, CASP1, PRKAA2, ZEB1, HMGA1, NFKBIA, FPR1, EGFR, RIPK1, HAVCR2, LCK, HIF1A, GOT2, CSF3, RASAL1, C1QB, COL11A2, NFAM1, FCAR, MARCO, C1QA, G6PD, FZD8, CCND3, FCGR2B, NF1, LDHB, CD36, UBA7, ROR2, IL1RN, GUSB, CD247, ULBP2, CCND2, TGFBR2, WDR76, IL10RA, DEPTOR, PRR5, IL21R, NOD2, C5, BNIP3, IL2RB, SERPINA1, EIF5AL1, CPA3, DIPK2B, MMP1, PVRIG, SAMSN1, S100A8, TNFSF9, PNOC, GNLY, MYC, CLEC4E, AREG, CXCL3, CSF2RB, EIF2B4, CXCL6, GLUD1, VHL, CCL14, RIPK2, OAZ1, PTPN11, IL2RG, TNF, API5, BRCA2, IL6, TAPBP, EOMES, SERPINH1, HSD11B1, VEGFB, MYCT1, WNT7B, PFKFB3, CXCL13, CST2, TNFRSF18, PARP9, TMUB2, CDKN2A, FYN, IRF9, CDKN1A, BNIP3L, SERPINB5, HNF1A, SGK1, MYD88, JAG1, MLH1, SNAI1, MAGEA4, TYMS, PIK3CD, IL1R2, COXFA4L2, MMP7, IL34, EGF, ATF3, HLA-A, SIRPA, TAP1, GIMAP6, APOL6, UBE2T, TNFSF8, GZMK, CD1C, IKBKG, PC, CCL13, PVR, LAMB3, PKM, ENO1, TIE1, MAGEA12, FCN1, PCK2, ROCK1, CD79B, RIPK3, STAT4, EIF4EBP1, NFKB2, TRAF1, TPM1, IL18R1, GLUL, TLR2, PGPEP1, MAML2, SELP, ATM, TNFRSF1B, CD19, ICAM2, PIK3R1, FUT4, DDB2, TRIM21, PSMB9, LILRB4, NOS2, FCGR2A, MS4A1, CCL4, KLRK1, FCGRT, CD38, ANGPTL4, CENPF, MRC1, IRF1, ITGAE, ZEB2, IFT70A, FCGR1A, GHR, MAGEC2, CXCR2, FZD9, MRE11, BIRC3, C5AR1, BAX, SH2D1A, CD28, CDH5, EXO1, COMP, TAPBPL, BLM, CXCL9, DEFB134, WNT11, CBLC, TAF3, IL2, SFRP4, NBN, HLA-DOA, CD40, OAS2, KIF2C, EZH2, IL24, HLA-E, PIK3R2, CTNNB1, IRF3, MAGEB2, IHH, NID2, ICAM5, SLC1A5, BCL6B, SIGLEC8, RORC, ITGA2, CD84, IDO1, CDH2, TLR5, RPTOR, BCL2L1, CDC25C, IFIT3, NFATC2, CX3CR1, BCL2, MAP3K12, RPL7A, TIGIT, CD209, LTBP1, RB1, LILRA1, TWF1, BCAT1, TNFRSF25, CCR2, ITGB8, GOT1, TAP2, CXCL2, CEBPB, SELE, GAS1, TP53, IL6R, TBXAS1, NFKBIE, ITGAV, CTLA4, LILRA5, ERO1A, RELA, ADORA2A, SELL, AXL, FSTL3, IFNGR1, UBB, STAT3, HLA-F, CD2, SREBF1, CCND1, MGMT, CD3G, PFKM, BLK, ARID1A, IFI6, S100A12, CASP9, LAMA1, HRAS, CD68, IL10, IL32, TGFB1, TBC1D10B, PALMD, SFXN1, RAD50, CD3E, ADM, CLEC14A, PDCD1LG2, EIF2AK2, ALDOC, ESR1, STAT1, TNFRSF11B, IFNGR2, MAP3K8, CLEC5A, RPS6KB1, CD3D, HELLS, B2M, EPCAM, MX1, TMEM140
Column: ccr-24-2505_table_s4_suppts4.xlsx-Supplementary_Table_4-Supplementary_Table_4_Rawdata_based_on_nCounter_IO360_panel

Genes (109): PLK1, CDC25C, HDAC2, GNAS, ATM, RASA1, EXT1, BAP1, ACVR2A, MYD88, NCOR1, PDE11A, TNFAIP3, PHF6, VEZF1, SMAD2, ERG, HSD17B3, FGFR3, PSMB1, KMT2C, P2RY8, IL7R, RRAS2, EPHA4, TENT5C, SOX9, CDX2, KIF1B, HLA-B, FGF10, QKI, SHOC2, MC1R, MPL, H3C8, CTLA4, GRM3, STAT5A, PRDM1, BTK, SMARCB1, GALNT12, MAF, TFG, NAB2, TP53, MAP3K13, BRAF, CCNE1, RET, MEN1, GEN1, FLT1, PIK3CD, SDHD, RPS14, PARP2, BCL2L2, EGFL7, APCDD1, SETBP1, SLC34A2, XPC, LCK, IGF2, ERBB3, POLH, JUN, NTHL1, A2M, PTP4A3, ALB, PRKCB, NOTCH4, SYK, H1-2, WNT10A, FGF7, DDX3X, NFE2L2, ALK, DOT1L, B2M, FANCG, CHD4, ZNF148, FBXW7, PRKACA, CYP17A1, TCF12, SRD5A2, RNASEL, EGFR, IRF4, TRPS1, IDH1, MSI1, FOXP1, TUBB, MUC1, RAD51C, RXRG, ELF3, SMO, ARID2, CASP8, UPF1, CDK6
Column: ccr-24-2505_table_s10_suppts10.xlsx-Supplementary_Table_10-Supplementary_Table_10_Onco_PanScan_Tissue_gene_list

Genes (110): CCNQ, CHD7, CD22, KIT, TP53BP1, CTNNA1, ERBB4, BARD1, CDK8, MAP3K14, SETD2, EML4, RYBP, NCOR2, PLK2, FANCI, EGFR, ZNF217, HDAC3, LIMK1, IDH2, ETV4, ABCB4, SRSF2, MYH9, BUB1B, TACC3, POT1, GSK3B, IRS1, SHQ1, SPEN, CEBPA, KMT2D, WNT10B, RNF43, GATA1, PHOX2B, H2BC5, MSI2, IGF2R, SMYD3, PSMB2, KAT6A, INHA, MCL1, MALT1, GNRHR, CYSLTR2, ARID5B, PRDM14, RAF1, RAB35, AGO2, SMARCC1, BCL2, TERT, FPGS, ATR, MRE11, B4GALT3, HLA-C, RSPO2, CRKL, PAK1, SEMA3A, FGF12, TNFRSF14, SMAD3, NFE2L3, ERRFI1, TUBD1, GID4, FLT3, EPHA5, NPM1, PRKCG, CBFB, KIF5B, NOTCH2, UROD, PIK3CG, APLNR, RAD51D, FCGR1A, H3C10, VHL, BRCA1, DICER1, COP1, NTRK1, DPYD, TCF3, STAT5B, HSD3B1, RB1, XPO1, RPS6KA3, EXT2, ALK, MUTYH, FGFR1, PARP3, MERTK, TGFBR1, PDE4DIP, CDC42, TRRAP, PTPN11, BCL6
Column: ccr-24-2505_table_s10_suppts10.xlsx-Supplementary_Table_10-Unnamed_1

Genes (110): ATRX, PIK3R1, PREX2, TP63, USHBP1, GSTT1, NFKBIA, MYB, MDC1, WNT7B, CENPA, GATA2, TAF1, SMARCC2, MAPK1, H3C1, DIS3, EPHA7, HDAC4, BCOR, KDM5A, GJB2, PMAIP1, CDKN1A, CTNNB1, RPS6KA4, CRLF2, SBDS, SMAD4, MAML1, PAK3, BCR, RAD52, NTRK2, INHBA, FGFR2, ALOX12B, FRK, GPC3, KMT2E, CHEK1, TUBE1, SNCAIP, XRCC1, C1QA, MS4A1, FANCL, ZNF521, IFNAR1, NEGR1, MET, BBC3, BRCA2, SPOP, DROSHA, FANCA, PTPN13, RGPD3, TGFBR2, CD274, ETV5, RTEL1, IRS2, PPARG, ESR1, SIX1, FCGR2A, TCF7L2, PARP4, STAT6, KIT, EGR3, FGF14, RBL1, EZH1, PRKCI, AIP, KMT5A, CBL, SSTR2, LMO1, NR3C1, TSC1, ABL1, ROBO1, VTCN1, ASCL2, BABAM1, SEMA3E, MYOD1, TNFRSF8, NRG1, PDGFRA, H3C11, PIGF, HMBS, HSD3B2, IKBKB, CDC73, ERCC1, APOB, FLT4, EMSY, PSMB5, DAPK1, KMT2A, MSR1, RAC1, RARA, TMPRSS2
Column: ccr-24-2505_table_s10_suppts10.xlsx-Supplementary_Table_10-Unnamed_2

Genes (110): INPP4A, STK11, SERPINB3, USP12, CD276, PAX5, PIK3R2, CBLB, BCL10, MAPK3, DAXX, CHEK2, FNTA, RPS6KB1, RHBDF2, MSH2, MGA, TEK, ZNF703, LRP1B, FGF19, FANCB, SOCS1, DUSP4, MET, MAP2K1, RAD54L, H3C2, FANCM, HNF1A, NAB2, TUBG1, NRAS, STAG2, GPR101, TP73, WAS, IFNAR2, PTPRB, ETV6, HDAC8, YAP1, PRKAA1, IKBKE, ERCC2, SMARCD1, CUL3, PRKD1, H3-3A, ABL2, KLF4, ETV1, DIS3L2, RELA, CROT, MDM2, RAC2, WRN, BACH1, SPRED1, C1R, KDM5C, PIK3C2B, TAP1, AURKA, TNFSF11, THADA, SDC4, TSC2, EPHB1, PTCH1, PMS1, RUNX1, KNSTRN, NEK11, GLI1, EZH2, BCORL1, SLAMF7, ROCK1, NKX2-1, PPM1D, NTRK1, CFH, MST1, CDKN1B, AR, ITGB2, EP300, SMAD7, HSP90AA1, FCGR2B, BRAF, CDH1, H3C12, BRD4, XRCC2, PDGFRB, ASCL4, RBM10, SF1, PAK5, GATA3, AMER1, AJUBA, FUBP1, FGFR3, EIF1AX, NTRK3, MYBL1
Column: ccr-24-2505_table_s10_suppts10.xlsx-Supplementary_Table_10-Unnamed_3

Genes (108): WT1, BCL2, FANCC, NTRK2, SOS1, WEE1, PMS2, AURKB, SMARCA1, TIPARP, PBRM1, HSPA4, NUBPL, EWSR1, NKX3-1, CD70, STAT1, ERCC3, EPHB2, USP48, PRKDC, MYC, RAF1, IFNGR1, CHUK, FCGR2C, TYR, TAP2, GLI3, RHEB, RET, PTPRD, EZR, SLC34A2, ROS1, LTK, CUL4A, MSH3, PTCH2, CBR1, MDM4, ETV4, H3-3B, RECQL, WHR1, ADGRA2, KDM6A, ZNRF3, RPS6KB2, CSDE1, BCR, ASXL1, ANGPT1, FGFR4, XRCC3, HNF4A, RUNX1T1, CDKN1C, RAD21, CFHR1, FGF23, H3C14, NRG1, TPM3, EIF4A2, DCUN1D1, CDH23, SERPINB4, AKAP9, INPP4B, ADGRB1, GATA4, FAS, PIK3C2G, FOXA1, NF1, MSH2, DNAJB1, C1S, HDAC9, PIK3R3, KRAS, MAP2K2, IKZF1, MST1R, PDK1, MITF, KLF5, DUSP6, ACTL6A, SF3B1, NAT1, TNFSF13B, ITK, H3C3, TSHR, EPAS1, PPP2R1A, BRCA1, PRKACA, SDHA, PALB2, FYN, ARAF, MAPK8, SPRY4, SMARCE1, BRD7
Column: ccr-24-2505_table_s10_suppts10.xlsx-Supplementary_Table_10-Unnamed_4

Genes (109): EIF4E, PIM1, H3C4, MYCL, ETV5, PALLD, NF2, CUL4B, EPHB4, NOTCH1, TLR4, SGK1, CCND1, PDPK1, HES1, PROKR2, AXIN1, SOX10, SDHAF2, ADGRB2, SPTA1, ZRSR2, GPS2, NRG3, EPCAM, HOXB13, CSF1R, FAT1, WWTR1, TBL1XR1, ARFRP1, USP8, ASXL2, PCBP1, SESN1, ROS1, RECQL4, FCGR3A, NTRK3, SMARCA2, MAPK8IP1, JAK1, PPP2R2A, STAT2, FH, E2F3, BCL2A1, DDB2, ERCC4, RARA, TPMT, MECOM, MKNK1, PRKACB, NAT2, CFHR2, LASP1, GNA11, CALR, PTPRO, RUNX3, HUWE1, SMC1A, MSH4, TYRO3, BIRC3, KDR, TERT, FANCD2, RPA1, MAP2K3, RPTOR, GATA6, IFNGR2, YAP1, TOP1, LYN, INPPL1, KLHL6, H3C13, RAD50, H3-5, MYB, AKT1, F8, CDKN2A, PNRC1, MTAP, FGF3, BRCA2, FOXA2, TSHZ2, DNMT1, CIC, FZR1, PIK3C3, SLC4A1, NSD2, ACTL6B, PTEN, IL10, ANGPT2, BRIP1, CD74, EZR, CDK12, RHOA, STK40, NUF2
Column: ccr-24-2505_table_s10_suppts10.xlsx-Supplementary_Table_10-Unnamed_5

Genes (107): H3-4, H3C6, RICTOR, RRAGC, ICOSLG, AKT2, HRAS, JAK2, ETV6, PTK2, LZTR1, FGFR1, EDNRA, CD79A, SH2B3, SRC, DNMT3A, CFLAR, ADGRB3, INSR, ERCC5, NOTCH2, GAB2, XIAP, CSF3R, FHIT, FOXL2, KEAP1, FAM135B, IL6R, GDF1, CDK2, MAPKAP1, PRKAR1A, CARD11, MED12, CDKN2B, AXIN2, MLH1, U2AF1, CXCR4, ELAC2, SDHB, FGF4, NBN, SMC3, SESN2, PRSS1, NFATC2, RXRA, PDCD1, IGF1, DDR1, RAD51, SLIT2, MSH5, GNA13, REL, TRAF2, TET1, ARID1A, NSD1, LATS1, BCL2L1, TMEM127, FCGR3B, ATF1, RARB, CCND2, RPL22, PTPRS, POLD1, NUP93, MYBL1, HCK, EPHA2, PLCG1, EPHB6, ANKRD11, SMARCA4, FAT3, NSD3, STAT3, MTOR, YES1, TOP2A, GREM1, PGR, RSPO2, TTF1, VEGFA, FANCE, SUFU, MAP2K4, PRKN, ACVR1, CRBN, SOX17, PIK3CA, BLM, HGF, TBX3, NUTM1, BTG1, MYCL, PPP4R2, KMT2A
Column: ccr-24-2505_table_s10_suppts10.xlsx-Supplementary_Table_10-Unnamed_6

Genes (108): GRIN2A, PRKCA, MAX, BAK1, FGF6, XPA, DNMT3B, ARID1B, VEGFB, PLCG2, SDC4, APC, KMT2B, SLX4, MYCN, ATIC, ELANE, TOP3A, LATS2, EPHA3, ERBB2, CDKN2C, UGT1A1, PHF20L1, HRH2, MLH3, SH2D1A, CREBBP, ABRAXAS1, IL6ST, NOTCH3, IGF1R, PARP1, FGA, IRF2, RPL5, MAP3K1, RRAS, AKT3, ID3, MTUS1, ACVR1B, TMPRSS2, FGFR2, PDCD1LG2, RXRB, POLE, RIT1, GDF15, DDR2, SOX2, FAT4, CCND3, ZFHX3, CD74, SMARCAL1, EWSR1, RELA, STAT4, FOXO1, BCL2L11, H3C7, GNAQ, TUBA1A, CYLD, NT5C2, CTCF, JAK3, SRCAP, MACF1, SMCHD1, TET2, SDHC, NFE2L1, PIK3CB, MYC, FLCN, BTG2, NCOA3, PPP6C, CDK4, CARM1, MEF2B, HLA-A, HDAC1, HIF1A, PDGFRA, GABRA6, ELOC, SUZ12, MSH6, PTP4A1, KEL, CD79B, PTPRT, TRAF7, CHD2, RAD51B, FANCF, CCN6, AXL, RARG, ERF, EED, NUTM1, BMPR1A, PRSS8, SESN3
Column: ccr-24-2505_table_s10_suppts10.xlsx-Supplementary_Table_10-Unnamed_7

Genes (738): COL6A3, ENO1, CX3CL1, COL11A2, PC, COXFA4L2, ROBO4, ADM, PTGS2, BRD4, CLEC7A, CTNNB1, KDR, NFAM1, HLA-DRA, SRP54, OAS2, IRF9, ANGPT1, CX3CR1, EOMES, BRD3, IFI27, GBP1, MS4A6A, SPP1, FOSL1, EIF2B4, TGFB1, CEP55, CDH11, CASP8, CCNB1, ICAM1, SLC11A1, IFIT1, PARP9, CDH2, IKBKG, H2AX, TIE1, MMP1, LAIR1, CXCL16, S100A12, NFKB2, IL10, PIK3R2, BTLA, EXO1, FUT4, HSD11B1, COMP, GNLY, EIF5AL1, HLA-B, CGAS, KIF2C, TWIST1, ERO1A, C1QB, IFNGR1, CDK2, FPR3, WNT4, FCRL2, GZMB, JAK3, AQP9, HDAC3, TYMP, PNOC, CXCL10, LYZ, HLA-DOB, IRF4, ACVR1C, GZMH, TCL1A, CDKN2A, AXIN1, GOT1, FPR1, CEACAM3, OAS3, CD274, A2M, VCAN, E2F3, IRF3, CD79B, LAG3, LTB, CXCR6, CES3, EZH2, TNFSF13, NFKBIA, CSF1, HRAS, BBS1, KIT, IER3, MAGEB2, IRF7, PDGFRB, ATF3, ALDOA, SIRPB2, PF4, NBN, IFNG, CLEC4E, LY96, IGF2R, KLRK1, JAG1, POLD1, PVRIG, TNFRSF11A, S100A9, CD3D, NKG7, CD14, LDHA, RICTOR, CXCL5, DUSP1, CD74, LIF, VSIR, MAPK10, SH2D1A, F2RL1, NGFR, SOX2, DIPK2B, CD40LG, HEY1, IL6, REN, EGF, DTX4, LTBP1, CDC20, CCL13, ITGA1, ICOSLG, CD2, PFKFB3, IFT70A, CXCL12, TAF3, RBL2, SIGLEC8, MLANA, HLA-A, TRAT1, EIF4EBP1, CBLC, BLK, S100A8, SERPINH1, AREG, IL33, MAGEA12, MAP3K5, TGFB2, CD244, IFIT2, TRIM21, STAT3, NFKB1, MAP3K8, ITGAM, CD28, ANGPTL4, CD36, GLI1, PDZK1IP1, IL18, BCAT1, NF1, MAP3K7, VEGFC, TNKS, PGPEP1, KIR3DL1, NFKBIE, CXCL13, GZMA, CPA3, CCR4, IL2RB, ZEB2, PIK3R5, HLA-DRB1, TLR1, BRCA2, C1QA, PKM, TICAM1, PRKCA, PIK3R1, NCR1, CD27, WNT2B, TNFRSF25, SOX10, GNG4, MLH1, HDC, SOX11, ERBB2, HMGA1, GHR, HK1, THBS1, NCAM1, CCL21, LAMC2, IL17A, CCNE1, SLAMF7, MAGEC2, SIGLEC1, NECTIN2, CCNA1, MRE11, BNIP3, RAD50, CD8B, CD58, CCL20, LY9, TGFB3, TNFRSF18, SLC1A5, RIPK1, ITGAL, PROM1, TNFSF8, CD209, CCL2, IKBKB, TNFSF4, ITPK1, PTPN11, IL1A, BAD, SBNO2, BMP2, IL1RN, TLR8, MELK, FCGR2B, MICA, SERPINB5, LGALS9, BRCA1, SIRPA, FZD9, BATF3, RAD51C, LRRC32, CASP3, SHC2, OTOA, APC, CD80, SFXN1, APOL6, FAP, HLA-DMB, MMP7, IFIH1, TPI1, IL2RG, TDO2, GLUD1, CXCL9, ARG2, HCK, SGK1, NEIL1, RELN, HLA-DQA1, MET, DLL4, RNLS, ANLN, CD6, CD40, JAG2, CCND3, PDGFA, KAT2B, VHL, RELA, GPSM3, PTGER4, ITGB8, STAT4, CD38, HIF1A, PLA2G2A, SYK, RAD51, DEFB134, EGFR, SLC7A5, CD3E, TNFSF13B, CD1C, FGFR1, CCL22, OLFML2B, IL32, FOXP3, HES1, TREM2, FCGRT, IL11, PALMD, FCGR2A, SLC16A1, PSMB10, TLR3, SPRY4, HDAC5, GBP4, RORC, TREM1, CXCL3, PSMB8, MMP9, MS4A4A, BCL6B, TNFRSF1A, TNFRSF11B, EPM2AIP1, LILRA1, CXCR2, C2, ITGA4, CENPF, PLOD2, CD300A, PDGFB, LAMA1, MICB, MAGEC1, CDK6, CDH1, SNAI1, CDKN1A, CLEC5A, CCNO, GIMAP4, PVR, RPL7A, BLM, VEGFB, CTLA4, LILRA3, FCAR, DNMT1, TNFRSF8, SMAD5, CXCL6, GLUL, IRF2, RB1, AKT1, ESR1, PIK3CA, TNFRSF10D, TCF3, MMRN2, HLA-DMA, TNFRSF4, ALDOC, CD3G, APLNR, THY1, CXCL11, HLA-DPB1, APH1B, IL1B, MS4A1, IFITM1, BCL2, CCL14, EPCAM, RELB, TGFBR2, IL2, CCL5, HLA-DQB1, EGR1, RIPK2, SELP, NOS2, CEBPB, MGMT, IL10RA, P4HA2, BCL2L1, TNFRSF14, CD19, DAB2, JAK1, RASAL1, TBX21, CD7, STC1, TNFRSF17, ENTPD1, TAP2, IL22RA1, WNT7B, MFGE8, ANGPT2, IL6R, EDN1, SAMSN1, FBP1, IL1R2, PDCD1LG2, INHBA, LILRB2, CCR5, KLRB1, COL17A1, HK2, PPARG, TNFRSF10C, MFNG, MS4A2, PARP12, OAS1, NECTIN1, TAPBPL, CD69, ZEB1, CHUK, STAT1, CTSW, FAS, GMIP, MYD88, KRAS, TSLP, ADGRE1, FGF18, FADD, TAPBP, FZD8, DKK1, CDKN2B, DUSP2, IFNAR1, TNFAIP6, HERC6, CSF1R, PTPRC, RPS6KB1, MARCO, DUSP5, MAP3K12, FGF9, ELOB, WNT5B, TGFBR1, IL16, GPC4, HNF1A, WNT2, FCGR1A, CD48, HLA-F, PFKM, TLR4, HLA-C, MYC, MX1, RRM2, BIRC3, CD79A, CD276, IL15, SMAP1, TLR9, TYMS, JAK2, TAP1, TNFSF12, LILRB4, MSH6, IFIT3, CXCR3, MAML2, IRF5, CCL8, SOCS1, MRC1, NLRC5, LCK, TPM1, CYBB, IFNGR2, ARNT2, CXCL8, EIF2AK2, VEGFA, LDHB, SPIB, TLR2, ADAM12, BRIP1, TIGIT, CCND2, STAT2, CD47, MSH2, NLRP3, TNFSF10, ZC3H12A, ARG1, FYN, CNTFR, HLA-DPA1, IL34, IFNA1, SLC2A1, ITGAE, HDAC11, KLRD1, SREBF1, IFI35, DLL1, IRF1, TMEM140, P4HA1, GLS, OLR1, TLR5, TP53, ITGAV, PMS2, NID2, LAMB3, CD4, STING1, AXL, WNT10A, TNFAIP3, GZMM, PRR5, IL18R1, RUNX3, IFITM2, PRF1, TNFRSF1B, SFRP4, ARID1A, ITGB2, MTOR, PDCD1, DEPTOR, SIGLEC5, CD247, CD86, SAMD9, WDR76, CCL19, FLT1, FCN1, PLA1A, MXI1, C7, SELE, WNT5A, CCL4, VTCN1, CCND1, SNCA, SFRP1, ITGAX, PRLR, NFATC2, PIK3CG, PSMB9, ID4, RASGRF1, ICAM3, PIK3CD, TNFSF18, IL24, ADORA2A, PRKACB, BAX, IL7R, IFI16, DPP4, PCK2, BIRC5, WNT3A, NOTCH2, FASLG, CST2, IL4, SELL, CD44, CDH5, LOXL2, ITGA6, PPARGC1B, NOD2, TBXAS1, IFI6, PRKAA2, CRABP2, PRKX, PSMB5, HELLS, NT5E, WNT11, BBC3, IRF8, B2M, HAVCR2, ROR2, ZAP70, LILRA5, PDK1, UBA7, MKI67, HLA-DQA2, SERPINA1, PARP4, KIR2DL3, FANCA, FSTL3, COL11A1, CTSS, FAM124B, KIR3DL2, CD70, IL21R, ATM, ITGB3, RPTOR, FGF13, PTCD2, CLEC14A, TNFRSF10B, CXCL14, ICAM5, CD163, CXCL2, UBE2T, PECAM1, THBD, CDKN1C, CASP1, ROCK1, ISG15, C5, CASP9, GZMK, TNF, GBP2, GIMAP6, PIAS4, OASL, P2RY13, TNFRSF9, CXCR4, VCAM1, CD84, C5AR1, RIPK3, GPR160, TLR7, IDO1, IL2RA, BAMBI, CD68, RPL23, BNIP3L, COL5A1, CCL7, GAS1, TNFSF9, CD96, CD5, CDC25C, COL4A5, BID, NRAS, CCR2, HLA-DRB5, IL11RA, NOTCH1, CSF3R, DTX3L, TRAF1, PTEN, IHH, CCL18, GOT2, CMKLR1, NFIL3, ULBP2, CSF3, IL12RB2, HMGB1, MAGEA4, CD8A, CSF2RB, ICAM2, HDAC4, HLA-E, HLA-DOA, CSF2, ITGA2, UBE2C, TWF1, API5, APOE, MAGEA1, ICOS, RSAD2, DDB2, FLNB, MYCT1, CXCL1
Column: ccr-24-2505_table_s11_suppts11.xlsx-Supplementary_Table_11-Supplementary_Table_11_Differentially_expressed_genes_results_between_groups

Paper: PMC11831109 (part 1 of 2)
